Paper: PMC7131892 (part 18 of 222)
Gene lists read by software from the paper's tables and supplementary files (Rummagene). Names were converted to human gene symbols, whatever the organism studied; row order is not kept.

Column: NIHMS1554664-supplement-Sup_DataSet_5.xlsx-GO_BD-Unnamed_40
Caption: top of the list by performing an incremental enrichment analysis (Methods, see Supplementary Data 4–**5**)  Supplementary Data 5 Gene ontologies of brain disorder risk genes based on cMAGMA
Genes (140): ACADVL, ACTN1, ACVR2B, AKT1, APOA5, APOBEC1, ARHGAP15, ARMC7, ATG12, AURKA, BAX, BCKDHB, BCL3, BCL6, BEST3, BLK, BMAL1, BRMS1, CAPN3, CCNE1, CD40, CD86, CERS4, CFHR2, CHD5, CHI3L2, CHTF8, CITED2, CLASP1, CLCF1, CLN5, CNOT1, COX5B, CRHBP, CUL9, CXCL8, DNMT3A, DOCK2, DRAM2, DRD1, DRD2, EEF1A2, EIF4ENIF1, ELP4, EPN2, EZR, FAF1, FASTKD5, FZD4, GABRA6, GPX1, HIF3A, HIP1, HNF4G, HSF1, IDE, IGF1R, IL2RA, ITFG2, KATNAL1, KCNMA1, KDELR3, KIF14, LAMP3, LDHA, LIF, LMNB1, LRRC4B, LRRC8A, LYN, MAP2, MAZ, MERTK, MFSD2A, MINDY2, MPL, MPZL2, MSTN, MYO1G, MYSM1, NDNF, NFX1, NID2, NLN, NME8, PARP1, PKD2, PLA2G7, PLCL2, POLI, PPARG, PPARGC1A, PPAT, PRMT8, PROS1, PRPF40A, PTGES, PTH1R, PTN, PTPA, RAB17, RAB35, RALB, RBM14, RFFL, RP1L1, RPL13A, RYR1, S100A1, SAMHD1, SARS2, SDC3, SESN2, SKIC8, SLC12A4, SLC7A8, SLC8A2, SMAD3, SMARCD1, SNX27, SORT1, STAR, STK11, STRN4, STX1A, TBC1D10A, TBCD, TDRD1, TLR2, TMEFF2, TMEM63A, TOR1A, TP53, TP53BP2, TRPV4, TSPAN2, VAMP5, VIPR1, WNT5A, ZBTB16

Column: NIHMS1554664-supplement-Sup_DataSet_5.xlsx-GO_BD-Unnamed_41
Caption: top of the list by performing an incremental enrichment analysis (Methods, see Supplementary Data 4–**5**)  Supplementary Data 5 Gene ontologies of brain disorder risk genes based on cMAGMA
Genes (133): ADD1, AICDA, AKAP9, ANKZF1, ANXA1, APOA4, APOE, ARRB1, ASTN2, ATAD5, ATG12, ATP5IF1, BCL9L, BMP4, BRINP1, C1QTNF3, CACNA1E, CCDC8, CCL11, CCNB1, CCT4, CD248, CD47, CDH8, CEACAM8, CELF1, CFAP418, CHRNA2, CLCN2, COMT, CPLX1, CREB1, CRHBP, CRX, CTSH, DHODH, DIXDC1, EDEM2, EGR1, ELOVL3, FANCA, GGT1, GLRA1, GNAQ, GNRH1, GSTO1, GSTO2, GTF2H1, HES1, HMGCR, HNF1A, HSPA9, HSPD1, IFNA5, IFT140, IFT81, INS, ITCH, JPH2, KCNJ11, KIF9, KMT2D, LDLR, LIG1, LYN, MAP1LC3B, MAP2K1, MAP3K10, MAPK8, MARK2, MBD4, MYCN, MYO7A, NAGPA, NDUFAF1, NECTIN4, NFYC, NOP2, NPY2R, NR1H2, NRG1, NUDT7, NUP37, OGG1, OSGEP, OTUB1, OXCT1, PARN, PARP1, PFKFB2, PIK3R1, PMVK, PPP4R4, PRDX1, PTPN6, PTPRO, PUS3, RAB11A, RAB11FIP5, RBBP8, RCOR1, RFFL, RGS11, RORA, RPA3, SEZ6L2, SIGLEC1, SIRT1, SLC22A7, SOX6, SPIRE2, SPRR4, STK11, STK4, STXBP1, TCF7L2, TCIRG1, TERT, TGFB2, TP63, TRAF2, TUBGCP6, UBASH3A, USP15, VPS25, WNT5A, XBP1, YKT6, ZAP70, ZDHHC7, ZEB2, ZNF385B, ZNF496

Column: NIHMS1554664-supplement-Sup_DataSet_5.xlsx-GO_BD-Unnamed_42
Caption: top of the list by performing an incremental enrichment analysis (Methods, see Supplementary Data 4–**5**)  Supplementary Data 5 Gene ontologies of brain disorder risk genes based on cMAGMA
Genes (133): ABCC10, ACVR1, AFDN, AGO3, AICDA, ANO7, ANXA1, APOA2, ARG2, ATP1B2, ATP5F1B, AURKA, BAP1, BGLAP, BIRC7, C9orf72, CBS, CCL19, CCND1, CD226, CD28, CHUK, CSPP1, DIO3, DLG4, DLX2, DNAJB2, DRD2, EMX2, EP300, EPB41L4A, EZR, FCHO2, FCRL3, FERMT2, FGF6, FKBP1B, FOXE1, FOXM1, FOXO3, FOXP1, FSTL3, FXN, GABPB1, GABRA5, GARS1, GLI1, GLRA1, GMNN, GNMT, GOSR2, GRIN2A, GRIN2B, GSTP1, HADHA, HCRTR1, HEMK1, HES5, HEY2, HHEX, HHLA2, HIRA, HNF1A, HSCB, HSP90AB1, HSPD1, IFNA16, INPP5K, ITGB3, ITPKA, JAK2, KCTD6, KIF16B, KIF25, LCE3A, LMF1, MAPK1, MCM6, ME1, MRPL9, MSH2, NFE2L2, NOP2, NRXN1, OLA1, PASK, PDE1B, PDK1, PFKL, PIP5K1A, POLD2, POU4F3, PPARG, PRKAR2A, PTGS2, PVR, PXN, RAB11FIP5, RAP1GAP, RC3H1, RHCG, RHO, RNASEL, RNF111, RPS3, RWDD3, SESN3, SETD1A, SFPQ, SHANK2, SIMC1, SLC1A4, SLC35B1, SLC38A7, STAC2, STYXL1, SVIP, TFEC, TGM1, TMEM127, TOB1, TOP6BL, TP53BP1, TP73, TSLP, TSNARE1, TWIST1, USB1, VAV2, VPS26B, WDR19, XPR1, ZSWIM2

Column: NIHMS1554664-supplement-Sup_DataSet_5.xlsx-GO_BD-Unnamed_43
Caption: top of the list by performing an incremental enrichment analysis (Methods, see Supplementary Data 4–**5**)  Supplementary Data 5 Gene ontologies of brain disorder risk genes based on cMAGMA
Genes (130): ABAT, ABL2, ADAM11, ADCY3, ALDH1A1, ALK, APOA1, APOBEC1, ARFGAP1, ARHGEF1, ARL6IP5, ARPC1B, ARPP19, ARRB1, ASF1A, BDH2, BET1L, BIRC5, BLNK, BRDT, CBFB, CBS, CCK, CCL13, CD59, CD68, CDH12, CENPF, CFAP410, CHMP2B, CKS1B, CLEC4C, CRAT, CUX2, DCLK1, DIMT1, DNM2, DOCK10, DPP6, DUSP26, DYNLRB1, EEF1A2, EIF4E, EMC3, ESR1, EZH2, FAF1, FBXO31, FKBP1A, FLOT2, FOXA2, GABRR1, GAPDH, GGA1, GHSR, IFNK, IL12B, IL4, IL6R, IREB2, ITGB6, JMJD6, LCE3E, LDB1, LMF2, MAPK1, MAPK14, MASTL, MCOLN2, MSH3, NDUFB10, NIBAN2, NKX3-1, NME7, NOD2, NOTCH3, NOX3, NR4A2, NRBF2, NT5C3B, OTUD4, P2RX4, PAK1, PCSK5, PDGFB, PFKP, POMC, POP1, PPP2CB, PRKAA1, PROX1, PSMA2, PTBP3, PTGES3L-AARSD1, PTPRO, RAB29, RACGAP1, RAF1, RANGAP1, RAP1A, RHO, RRS1, SETD7, SKI, SLC12A5, SLC4A10, SLC6A4, SLC9A1, SMYD1, SOX2, SPAG5, STAR, STAT3, SYNJ1, TAF1L, TBC1D4, TIRAP, TLR9, TNFRSF4, TNKS2, TOPORS, TRAT1, TRIM46, TRMT2A, TUSC3, TWIST1, WDPCP, ZAP70, ZDHHC1, ZFP36

Column: NIHMS1554664-supplement-Sup_DataSet_5.xlsx-GO_BD-Unnamed_44
Caption: top of the list by performing an incremental enrichment analysis (Methods, see Supplementary Data 4–**5**)  Supplementary Data 5 Gene ontologies of brain disorder risk genes based on cMAGMA
Genes (127): ACTB, ACVR2A, ADD2, ARNT, ATXN1, AURKC, BACH2, BCL6, BRD1, CACNG6, CARMIL2, CARS1, CDC25B, CDC42, CHRNB4, CIART, CIP2A, CRK, CRTAC1, CRY2, CYP2C19, DGCR8, DLG2, DNAJC10, DNAJC3, DPP4, DSTYK, ERI1, FAM161A, FER, FTCD, GDNF, GLI3, GLYR1, GOSR1, GPR15LG, HBEGF, HYAL1, HYAL2, ICMT, IFIH1, IGFBP2, IL18, IL40, IL6, INHBA, INSIG2, ITGA6, KDELR3, KLC1, LCE5A, LDB1, LFNG, MAPK13, MGST2, MRPL28, MYH9, MYO15A, MYO1F, NAPEPLD, NDUFA13, NF2, NKX2-1, NR1D1, NRAS, PCDH1, PFKL, PHLDB2, PICALM, PID1, PIM1, PIP4K2A, PKM, POLR2D, PPARG, PPARGC1B, PPIE, PPOX, PRKCB, PTGIS, PTPN22, PTPRR, PTPRS, RAD50, RIMS1, RNF34, ROCK2, RORB, RTN4, S100A12, SH3GLB1, SHB, SIRT1, SIRT6, SLC12A9, SLC22A14, SLC2A1, SLC2A8, SLC30A2, SLC37A4, SLC44A2, SLC45A2, SMARCB1, SNCA, SRF, SRRM1, STAG1, STN1, STX19, SYTL2, TBX1, TBX15, TCL1A, TDRKH, TGIF2, THG1L, TPI1, TRIM24, TSC1, TUBGCP2, UBXN2A, UCN, USP49, XBP1, ZDHHC12, ZNF358, ZNF385D

Column: NIHMS1554664-supplement-Sup_DataSet_5.xlsx-GO_BD-Unnamed_45
Caption: top of the list by performing an incremental enrichment analysis (Methods, see Supplementary Data 4–**5**)  Supplementary Data 5 Gene ontologies of brain disorder risk genes based on cMAGMA
Genes (128): ABCA12, ACACB, ACSS3, ACVR1B, AKT1, ANK3, AP1M2, APEH, ATP13A2, ATP1B1, BAMBI, BCCIP, BCL6, C1GALT1, CARM1, CCL27, CCR1, CD300A, CD3E, CDK2, CHAD, CHRNA6, CNOT9, CNTF, COA8, CREB1, CRTC1, DLG4, DLGAP5, DYRK2, ENHO, ENO2, EP300, ERCC2, ERRFI1, EXOSC6, FANCL, FARP1, FCER1G, FGF1, FOLR2, FOXP1, FSCN1, GFAP, GLRA3, HDAC4, HPCA, HYAL2, IGF1R, INHBA, ITPKA, KNTC1, LCE1E, LHX2, LRRN4, MACROH2A1, MC3R, MELK, MERTK, METTL3, MGAM, MIA3, MITD1, MORC3, MSH6, MVD, MYB, MYC, MYH7, NCK1, NCKAP1L, NFKBIA, NLRP1, NOTCH3, NPLOC4, NPTN, NR2E1, NSUN4, OLFM3, OTUB1, PCARE, PCK1, PCSK9, PGAM2, PGAP3, PKLR, PPIG, PRDX1, PTPRJ, RAB14, RAB21, RAD51C, REST, RET, RGS16, RHBDD3, RNF20, RPL28, RTN2, RXRA, SCAMP5, SHANK2, SIRT1, SIRT4, SKIL, SLC25A38, SLC26A7, SLC41A1, SMC1B, SNRPD3, SRP54, STK24, STX1B, SYT10, TCF3, TRIM28, TRIM9, TRPM4, TRPM7, UGGT2, VDAC1, VTI1A, WDR77, XRCC5, YAP1, ZDHHC8, ZNF365, ZP4

Column: NIHMS1554664-supplement-Sup_DataSet_5.xlsx-GO_BD-Unnamed_46
Caption: top of the list by performing an incremental enrichment analysis (Methods, see Supplementary Data 4–**5**)  Supplementary Data 5 Gene ontologies of brain disorder risk genes based on cMAGMA
Genes (125): ACADM, ACTB, ADCY2, ADIPOR1, ALDOA, ANKZF1, ANO4, ARHGEF2, ARPP19, ARRB1, ASH1L, ATP13A2, BRAF, CACYBP, CADM3, CAPN10, CCDC66, CCS, CD300A, CD40, CD46, CDHR2, CHRNA3, CKLF, CNR1, CRH, CTSD, CTSG, DHRS3, DIAPH3, DNMT1, EEF1E1, ESR1, EZR, FAF1, FCN1, FGF2, FOXP2, FRAT1, FUBP3, GABRA6, GAR1, GCSAML, GGT5, GORAB, GRAP, GREM1, GRIK5, HAND1, HARS2, HDAC4, HIF3A, HSP90AB1, IFT22, IGF1R, IL18, ITGA4, KAT2B, KCNC3, KCNN3, KRT10, L3MBTL1, LDLR, LRP1, MAPK1, MAPK3, MEF2A, MGST2, MINDY1, MPHOSPH10, MRPS33, MZF1, NCKAP1L, NDEL1, NEUROD4, NFATC4, NFKBIA, NQO2, NTRK3, NUFIP2, OGG1, PFKFB4, PGLYRP3, PICK1, PKLR, PLOD3, PNLDC1, PPP2R5C, RABGEF1, RNASEH2A, RO60, RRBP1, SATB2, SETD1B, SGSM3, SHANK3, SIT1, SKOR2, SLC8A3, SMC3, SORBS1, SPINT1, SPON2, SPTBN4, STAT3, STUB1, STX2, STXBP5L, SYTL2, TAOK2, TFRC, TH, TLR9, TMEM43, TRMT1L, TRPC1, TRPC4, TRPC6, TUBG1, USP38, VAMP2, ZDHHC3, ZEB2, ZNF385A, ZNF536

Column: NIHMS1554664-supplement-Sup_DataSet_5.xlsx-GO_BD-Unnamed_47
Caption: top of the list by performing an incremental enrichment analysis (Methods, see Supplementary Data 4–**5**)  Supplementary Data 5 Gene ontologies of brain disorder risk genes based on cMAGMA
Genes (119): ABL1, ANO1, ANXA1, AP1B1, APOA1, ATP13A2, AXIN1, BCL6, BFAR, C1QL1, CASC3, CAVIN2, CD2, CDH8, CENPA, CMA1, CNOT12, COBL, CREB3, CXCL10, DLG2, DNMT3A, DRC4, DRD2, DUSP5, EGF, ENO1, EPO, ERBB2, FANCA, FAT3, FCGR2B, FKTN, FRS2, FTMT, GABRA2, GGT1, GLRA1, GMPS, GPC6, GSS, HDGFL3, HOOK2, ID2, IFT122, IL6R, INHA, INPP5A, ITGB2, ITPKB, KIF1A, KLHL20, KTN1, LCE1A, LGMN, LRRC8C, MALT1, MED1, MON1A, MPL, MREG, MSX1, MTERF4, MYOCD, NCOA6, NFATC2, NRG1, OVGP1, PARP1, PATZ1, PDPR, PGAM1, POP4, PPARG, PPP1R15A, PRDM2, PRKAG3, PRKCD, PRKN, PRMT5, PSEN1, PTGES3, RAB13, RBM4, RBX1, RPL23, RPTOR, SCAMP3, SESN2, SHLD3, SLA, SLC25A27, SLC27A6, SLC37A4, SNX19, SQSTM1, STAR, STK11, STON1-GTF2A1L, STXBP3, TBX2, TCF12, THOC1, THRA, TNFSF13B, TNIP1, TP53INP2, TRAF2, TSKS, UNC119, USH1G, USP47, VILL, VPS11, VPS4A, XRN1, ZBTB7B, ZDHHC16, ZMYND8

Column: NIHMS1554664-supplement-Sup_DataSet_5.xlsx-GO_BD-Unnamed_48
Caption: top of the list by performing an incremental enrichment analysis (Methods, see Supplementary Data 4–**5**)  Supplementary Data 5 Gene ontologies of brain disorder risk genes based on cMAGMA
Genes (118): ACOD1, ADNP, ADRA2A, AGXT, AK3, AKR1B1, AKT1, AMPD2, ANKH, ANO7, ARHGAP28, ARL8B, B4GALT1, BCL2, BCL2L12, BDH2, BMERB1, BRAF, CANX, CAPZB, CDH4, CERKL, CHMP4C, CHP2, CNR1, COP1, COX4I2, CRY2, CSK, CTSZ, DCUN1D3, DGAT1, DLG4, DUSP6, ERBB2, FANCM, FH, FPR2, FSCN1, GALNT7, GATA6, GCAT, GNA14, GON4L, GSK3B, GSTM4, HES1, HIF1A, INAVA, KDM3A, KLF15, KPNB1, LCE4A, LEP, LHX3, MAP1S, MCHR1, MELK, MIMS2, MNT, MSH6, MYH15, MYLK2, MYLK3, MYO3A, NCAPG2, NEDD9, NOCT, NOS1AP, NRP1, NUS1, PFKM, PGLYRP2, PKLR, PKMYT1, POLR2I, PPP1R1B, PSMC6, PSPC1, PTPRB, PYGM, RAB32, RAN, RBBP5, RCHY1, RELA, RET, RFC5, RHO, RORB, SELENOS, SEPTIN7, SIDT2, SLAMF1, SLC22A7, SLC32A1, SLC40A1, SMARCA4, SMC6, SPINT2, TARS1, TBX21, TCP1, THY1, TLN1, TNFSF4, TRMT13, TYMS, TYRO3, UBE2B, UBE2W, UBQLN4, USP19, VAMP4, VCPKMT, VRK1, XRCC5, YKT6

Column: NIHMS1554664-supplement-Sup_DataSet_5.xlsx-GO_BD-Unnamed_49
Caption: top of the list by performing an incremental enrichment analysis (Methods, see Supplementary Data 4–**5**)  Supplementary Data 5 Gene ontologies of brain disorder risk genes based on cMAGMA
Genes (119): ADD3, AK5, ALDOA, AMPH, ARRB1, ARRB2, ATF2, ATP1A4, ATP5PB, AURKA, B3GAT1, BBC3, BIRC7, BMP4, BMPR1A, BPGM, CCL11, CDH12, CDH16, CDK5, CR2, CRHBP, CST3, CX3CR1, DCP1B, DHFR, DLG4, DLL4, DNASE2, DNM3, DOC2B, DYRK2, EEF1A2, EGR2, EMC1, ENDOG, FASN, GABRB1, GABRR1, GALR3, GATAD2B, GFRA3, GJB2, GLI2, GMIP, GNA13, GNAQ, GPAM, GPC2, H3-3B, HIPK1, ICAM3, IGF1R, IL17RC, IL23R, INF2, INHA, INPP5K, IST1, JAG1, JAK2, KCNIP3, KIF22, LCE2A, LDLR, LMCD1, LRIF1, LRRC4C, LZTS3, MAD2L2, MADCAM1, MAPK14, MCAT, METTL4, MFNG, MRM2, MRPL16, MRPS18A, MYD88, MYH1, MYH10, MYO9B, NCAPD3, NFATC4, NR4A3, NSUN4, PIP4P1, PITX3, PMAIP1, PRKAA1, PRKCD, PSMC1, PTPN2, PTPRN2, RAD50, RARS1, RBM19, RORA, RPTOR, SAMD4B, SIGLEC10, SLC45A2, SLC6A1, SNX10, SORT1, SQSTM1, STK3, STX12, STX4, STYXL1, TNFAIP3, TRADD, TRIM32, TTBK1, TTC8, TUBB2A, USF1, VCPIP1, ZDHHC14

Column: NIHMS1554664-supplement-Sup_DataSet_5.xlsx-GO_BD-Unnamed_50
Caption: top of the list by performing an incremental enrichment analysis (Methods, see Supplementary Data 4–**5**)  Supplementary Data 5 Gene ontologies of brain disorder risk genes based on cMAGMA
Genes (119): ABHD6, ACAT2, AKT1, AMPD1, AP1G1, APOA2, APOC2, APOH, ARPP19, ASH1L, ASIC2, ATP5F1D, CALR, CAPZB, CARMIL2, CAT, CATSPERB, CCL19, CCNB1, CD274, CDC25B, CETN1, CLN5, CNTN2, DDT, DDX25, DDX46, DLG2, DPH5, DYNC1LI2, EGFR, EIF3F, EMC6, EMX2, EP300, FGF21, FXN, FXYD2, FYCO1, GABARAP, GNAT3, GNRH1, HDAC5, HK1, HNF4A, HNRNPA2B1, IK, ING1, INS, IRGM, KCNB1, KCNC2, KLF5, KMT2A, KPNA3, LATS2, LCE2C, MAPK3, MARVELD3, MAVS, MED1, MLANA, MUL1, NEBL, NKX2-3, NLGN1, NOTCH1, NOX4, P2RX4, PARD3, PAWR, PCCB, PDGFB, PIH1D1, PIN1, PLCB3, PPM1F, PPP1R3D, PPP2R1A, PRMT7, RAB11FIP4, RAMP2, RIF1, RNMT, RPA3, SENP2, SHBG, SHTN1, SLC12A9, SLC13A4, SLC16A1, SLC39A3, SMAGP, SNAI1, SNAP25, SOX4, SPIRE2, ST3GAL4, ST6GALNAC1, SUN2, SYT9, TH, TIAM2, TPD52, TRIB3, TRIP13, TSC1, TUBA1B, TUBB2B, UCN, VAMP8, VAX2, VPS39, WHAMM, XRN1, ZC3H13, ZDHHC21, ZFP36L2, ZMAT4

Column: NIHMS1554664-supplement-Sup_DataSet_5.xlsx-GO_BD-Unnamed_51
Caption: top of the list by performing an incremental enrichment analysis (Methods, see Supplementary Data 4–**5**)  Supplementary Data 5 Gene ontologies of brain disorder risk genes based on cMAGMA
Genes (118): ABCG1, AK5, AKAP6, AKT1, ANXA11, ARMS2, ATXN1, AXIN1, AXL, BAG5, BAX, CACNA1C, CADM3, CALM2, CCL22, CCT4, CDH17, CHD1, CITED2, CLU, CRTC1, CSNK2A1, CTCF, DCC, DCPS, DEFB104A, DENND2A, DLG4, DUSP1, EGLN1, EIF4ENIF1, ELL3, EMC4, EP300, ESRRB, F2RL1, FABP3, FABP4, FERMT1, GALNT18, GAP43, GNAT2, GNPNAT1, GSK3A, HK3, HSF1, IFNA6, IL4R, IPO8, KBTBD4, KCNB1, KMT2A, KRAS, LCE2D, LIF, LILRB4, LMF1, MAS1, METTL8, MRPL13, MYH7B, MYO1G, NCKAP1L, NCOA2, NDST1, NEFH, NF2, NFATC2, NLRP1, NRCAM, OSM, P2RX7, PAN3, PARD3, PARD6A, PCARE, PIK3CG, PMEL, POLD2, POLRMT, PPP1R1C, PPP1R9B, PPP2CA, PRRX1, PSEN1, PTPRM, RACGAP1, RBM14, RHCG, SAG, SCN2A, SEC22A, SFPQ, SIRT3, SLC20A2, SLC26A7, SLC7A5, SNX14, SOX6, STAR, SV2A, TAF3, TCF3, TENM4, TERB1, TERT, THRA, TMEM74, TUBGCP4, UBE3A, VWA2, WDR81, WNT1, WTAP, YOD1, ZDHHC22, ZEB2, ZRANB3

Column: NIHMS1554664-supplement-Sup_DataSet_5.xlsx-GO_BD-Unnamed_52
Caption: top of the list by performing an incremental enrichment analysis (Methods, see Supplementary Data 4–**5**)  Supplementary Data 5 Gene ontologies of brain disorder risk genes based on cMAGMA
Genes (114): ACADS, ACTN1, ACTR2, ADD1, AKR1C1, AKT1, ANO4, AXIN1, BABAM2, BCL10, BCL2, BMP4, BRD7, BRIP1, CADM2, CCDC66, CCL17, CDH17, CEMIP, CFL1, CHRNB2, CNOT8, CRTC2, CYP2E1, DCAF1, DDX6, DEFB104B, DRAM1, EEF2KMT, ENPP3, ETV3, EXOSC3, EZH2, FADS1, FGFR4, FKBP14, FOS, FOXF1, FOXO3, GBA1, GGT1, GJA1, GLI1, GNGT2, GRIK5, HHEX, HIPK1, IFNA8, IL12A, IL1B, JAG1, KIF13A, KLF5, KLRD1, LAMTOR4, LCE3B, LRRC8C, LUC7L2, MBD2, MEIS2, MOCS3, MYH9, MYOG, NCAM1, NDC80, NFATC4, NRG1, OAS1, PAX5, PDGFRA, PGAM2, PMAIP1, POLK, PPARGC1A, PRMT1, PRODH, PSEN1, PURA, RAB38, RAMP2, RAPGEF3, RASGRP1, RGS17, RIT2, SCN7A, SERPINA12, SETD6, SFTPC, SH3RF2, SLC14A1, SMAD7, SMG7, SPRED1, SPTLC2, ST6GALNAC2, ST8SIA1, STAT6, STUB1, STX16, STX1B, TAF4, TBCCD1, TCF4, TENT4B, TLR3, TNFRSF8, TP53INP1, TRIM28, TTL, UNC13A, USP18, YEATS4, ZCCHC9, ZNF335

Column: NIHMS1554664-supplement-Sup_DataSet_5.xlsx-GO_BD-Unnamed_53
Caption: top of the list by performing an incremental enrichment analysis (Methods, see Supplementary Data 4–**5**)  Supplementary Data 5 Gene ontologies of brain disorder risk genes based on cMAGMA
Genes (115): AARS2, ACVR1B, ADGRB3, ADORA1, AGTPBP1, ANKRD2, ANO1, ANO6, ARHGEF7, ATP5MC3, BIRC6, BMERB1, BTBD2, CBLC, CCNK, CCR2, CEACAM1, CLEC4M, CNOT11, COBL, COBLL1, CRYAB, CSK, CUX2, DARS1, DGKQ, DNMT3A, ECD, EEF2, EMC8, ENDOG, ERBB2, FBP1, FCRL3, FOXA2, GABRA2, GCNT2, GNAS, GNG8, GSPT1, HAT1, HK3, HSPB1, IGFBP4, IL12A, INAVA, ITPKB, IVD, KCNK3, KDM3B, KLF2, KPNB1, LRP5, LRRC8A, LRRC8B, LRRC8D, MBOAT4, MCAT, MDM2, MMP9, MTCL2, MYC, MYCN, MYO7A, NAPB, NECTIN3, NFAT5, NOD2, NR4A2, NRGN, PDS5A, PGM1, PIK3CD, PITPNM1, PLA2G15, POU3F3, PPP1R1B, PRKCB, PROX1, PSME1, PTK2B, PYCARD, RAB17, RABGAP1L, RAMP1, RANBP1, RHBDD3, RHBDL1, RNF125, RPA2, SHMT1, SLC24A5, SLC39A10, SMARCE1, SPEF1, SPOCK3, SPTBN2, ST6GAL1, SVIP, SYNJ1, TGFBR1, TM6SF1, TNFSF9, TPM1, TRIP4, TYMS, UBASH3B, USH1G, USP7, WNT3A, XPO1, YTHDF3, ZBTB1, ZFAND2B, ZFYVE1

Column: NIHMS1554664-supplement-Sup_DataSet_5.xlsx-GO_BD-Unnamed_54
Caption: top of the list by performing an incremental enrichment analysis (Methods, see Supplementary Data 4–**5**)  Supplementary Data 5 Gene ontologies of brain disorder risk genes based on cMAGMA
Genes (111): ACTA1, ACTL6A, ADK, ADORA1, AGR2, AGT, AKR1C3, ANKH, APOBEC2, APOE, ATF4, ATP1A3, ATP1B1, ATP6V1G3, AXIN1, BNIP3, BTG2, CANX, CCL13, CDC25C, CDH4, CHRM3, CNOT2, CPEB2, CRK, CTCF, CTSH, DCLRE1B, DCPS, DLC1, DPM3, EGR1, ENO1, EPB41L2, EPO, ERC1, FARSB, FLT3, G6PC1, GABBR2, GHSR, GIGYF2, GNG4, HECTD3, IFNB1, IFT172, IGF2, INPP5K, JPH1, KAT8, KDM5A, KIF3B, LCE1B, LRP5, MAGOHB, MAN1A1, MAP2K1, MAPK7, MRPL11, MSLN, MTHFR, MTOR, MUL1, MYLK4, NEURL1, NFATC4, NLRP12, NPY5R, NRG1, NUDT5, P2RX7, PCMT1, PDE1C, PDS5B, PFKFB2, PIH1D1, PIP4K2C, PMEL, PML, PSEN1, PSMA6, PSMD4, PTAFR, PUM1, PVRIG, RAF1, RFWD3, RMDN2, RP1L1, RYR2, S100B, SAXO4, SFRP1, SIK1, SIX1, SLC22A13, SLC2A8, SLF1, STK4, TBC1D2, TCF21, TEP1, TICAM1, TRIM71, TRIP4, TXN2, UCHL1, VDR, YKT6, ZC3H8, ZRANB3

Column: NIHMS1554664-supplement-Sup_DataSet_5.xlsx-GO_BD-Unnamed_55
Caption: top of the list by performing an incremental enrichment analysis (Methods, see Supplementary Data 4–**5**)  Supplementary Data 5 Gene ontologies of brain disorder risk genes based on cMAGMA
Genes (114): ABCA1, ACACB, ACO2, ACTR2, ADAM17, ADAMTS4, ADNP, ADORA2B, AGO4, AK8, AKT1, ALMS1, AMIGO1, ANK2, APOC1, ATP5F1E, ATP5IF1, ATP6V1G1, B3GAT2, BMP10, BMPR1A, BRAF, CALU, CARTPT, CDKN2AIP, CHMP1A, CHMP2B, COL5A1, CPNE7, DOT1L, EMG1, EPO, FOXO3, GABRG3, GBA1, GLRA3, GNAQ, GTF2H1, IKBKB, INHBA, INO80, KCNA1, KCNAB1, KDELR1, KEAP1, LDB1, LMBRD1, LSM6, LYZ, MAP6D1, MAPRE1, MGARP, MYO5A, NCAPH, NFAM1, NFKBIA, OLFM2, PATL1, PDE3B, PDE6G, PHKG2, PLXNA4, PRKAR1A, PTPN22, RACGAP1, RASGRP1, RELB, RFX4, RIPK1, RIPK2, RXFP2, S100A14, S100A9, SALL1, SARAF, SEH1L, SFRP1, SFRP2, SHLD2, SKOR2, SLC17A8, SLC24A5, SLC4A10, SPINT2, SPRED1, SPRR2B, STUB1, SWAP70, SYDE2, SYT4, SYT5, TBL2, TBR1, TCF7, TCP1, TFAP2A, TFAP4, TGM5, TP53, TRIM71, TRIM72, TRMT1L, TSC1, TSG101, TTBK1, TWIST1, UBQLN4, UQCRB, VSNL1, WARS2, WDR81, XRN1, ZMYND8, ZNF622

Column: NIHMS1554664-supplement-Sup_DataSet_5.xlsx-GO_BD-Unnamed_56
Caption: top of the list by performing an incremental enrichment analysis (Methods, see Supplementary Data 4–**5**)  Supplementary Data 5 Gene ontologies of brain disorder risk genes based on cMAGMA
Genes (112): ACP5, ACSM1, ACTL6B, ACTL7B, ADGRB1, AKR1C4, AMHR2, AMPD3, ANG, ARFGEF2, ARL3, ATP2B2, ATRAID, BCL2L11, BMAL1, BMP7, C1QTNF4, CAPZA3, CCS, CDK6, CDKN2D, CEACAM5, CEP104, COL16A1, COX6A2, CREB3, CRX, CTSZ, CX3CR1, CXCL17, CYP1B1, DARS2, DMAC2L, DUSP2, EDEM1, EGR2, ENDOG, FAM20A, FLT3LG, FMNL2, FTH1, GABRA6, GABRB1, GNAT1, GPD1, GPHRB, GRK1, GSTZ1, GTF2H3, HSP90B1, ITGA9, KLF12, LAMA5, LCE1C, LHB, LILRB2, LMOD3, LYN, MAN2A1, MRM2, MYO9B, NEURL1, NR4A2, NRXN1, NUCLEOLIN, ORC1, OSTM1, PATL1, PIH1D1, PMAIP1, POLM, PPP2R3C, PSKH1, PSKH2, PTK2, RAB8B, RAN, RFWD3, RNF34, RNF40, ROCK2, RORC, SACK1D, SESN2, SIK2, SIRT6, SLC18A2, SLC9A9, SMTNL1, SP3, SQSTM1, SRRM1, STK17B, SUN1, TANK, TBP, TENT4B, TIGIT, TLR2, TNFRSF10A, TNIP1, TNPO2, TRMT1, TRMT5, TRPC6, TUT4, TWF2, TWIST1, UNC13A, UROS, ZDHHC2, ZDHHC23

Column: NIHMS1554664-supplement-Sup_DataSet_5.xlsx-GO_BD-Unnamed_57
Caption: top of the list by performing an incremental enrichment analysis (Methods, see Supplementary Data 4–**5**)  Supplementary Data 5 Gene ontologies of brain disorder risk genes based on cMAGMA
Genes (111): ACOD1, ADD3, AKT1, ANGPTL4, ANXA1, AS3MT, ASIC2, ATG16L2, ATP2A2, AVPR1A, CDC20, CGB3, CHRND, CPEB1, CREBZF, CYREN, DGKQ, DHRS2, EEF1AKMT3, EMC7, ENDOU, ENPEP, ENTPD3, EPS15, ETS1, FAAP20, FBL, FH, FYB1, GADD45GIP1, GAS6, GHRHR, GLRA1, GNAI2, GOSR2, GPR18, GREM1, HMGB1, HNRNPA2B1, IL17D, KIF21A, KPLCE, LAMP1, LOXL4, MEF2C, MEIS3, MEN1, MERTK, METTL16, MMD, MOGAT3, MTHFD1L, MYO5A, MZB1, NCK1, NCKAP1L, NCOA5, NDUFS2, NFKB2, NOTUM, NRG2, OAZ1, PAICS, PARD3, PCDH9, PCNT, POLR2G, PPARG, PRKD2, PROX2, PTK6, PTPRJ, RANBP1, RGS14, RGS19, RGS9BP, RIPK1, SERPINE1, SERPINF1, SHANK3, SIX3, SLC13A4, SLC22A25, SLC26A1, SNAP25, SNRNP70, SPINT1, SPOCD1, SRF, SRPK1, ST8SIA4, STAT3, STAT5B, STAT6, STRA6, TBX20, TH, TIA1, TIGAR, TIMP4, TMBIM6, TRIAP1, TRIB3, U2AF1L4, UBE4B, VAMP2, VAPA, VAV3, WNT2, WNT2B, ZW10

Column: NIHMS1554664-supplement-Sup_DataSet_5.xlsx-GO_BD-Unnamed_58
Caption: top of the list by performing an incremental enrichment analysis (Methods, see Supplementary Data 4–**5**)  Supplementary Data 5 Gene ontologies of brain disorder risk genes based on cMAGMA
Genes (108): ABRAXAS1, ADCY3, ADCYAP1R1, ANXA1, APBA1, APOBEC3F, APRT, ARRB1, AURKA, BCL11A, BMERB1, BMPR1B, BNIP3, BRAF, C1QTNF2, CCNB2, CDK5RAP3, CEBPZ, CENPF, CFAP221, CHMP5, CNOT12, DBP, DHFR, DRC2, ECM2, EDNRB, EGFR, EZH2, FZD2, GABRR1, GDNF, GORASP1, HK3, HNF1A, HPN, IFT140, IL10, INA, INHA, JADE1, JAG1, KATNAL1, KLHL24, KRCC1, LAMTOR3, LAMTOR4, LEP, LRRC8B, LSM3, LYN, MAGOH, MAP1LC3B, MAPRE1, METTL8, MPP4, MYD88, MYH11, NOL3, PCK2, PDCD4, PGC, PIAS4, PLCD1, PMS2, PPAT, PPP1R1A, PPP1R9B, PRKAA1, PTPN22, PTPRC, RAB24, RAB3D, RBP4, RBPJL, RELA, RFC5, RMI1, RNASEL, ROBO2, RPL11, RPS19, RYR1, SETD6, SGTA, SHH, SLC20A2, SLC37A2, SMAD3, SOAT2, STAT3, SYT11, TAMALIN, TBC1D10A, TCP10L, TET1, TF, TGM2, TICAM1, TNK1, TRIM25, TRIM8, TTF1, UGT1A8, XRCC3, YKT6, ZDHHC17, ZFYVE28

Column: NIHMS1554664-supplement-Sup_DataSet_5.xlsx-GO_BD-Unnamed_59
Caption: top of the list by performing an incremental enrichment analysis (Methods, see Supplementary Data 4–**5**)  Supplementary Data 5 Gene ontologies of brain disorder risk genes based on cMAGMA
Genes (109): ACSL3, ACTR2, ACVR1B, ADAR, ADD1, AGO2, ANK3, APOD, ATF2, ATP2A2, ATP6V0D1, BMPR1B, CA7, CAMKV, CBFA2T3, CBLL1, CCL2, CD63, CDC42EP3, CDHR4, CERKL, CHEK1, CHRNA6, CIITA, CLIP3, CNOT2, CWC22, CYLD, DPM2, DYNLL1, EGF, EIF6, ESRRA, ETV2, EXOSC1, F2R, FCER1G, FOXO1, FZR1, GABARAP, GNMT, HCRTR2, HELB, HMGB1, IGFBP3, IL12RB1, IL1RN, IL6ST, INPP5K, KAT2A, KIFC3, LBP, LORICRIN, MAP6D1, MAPK10, MAPK3, MCTP1, MIB1, MOGS, MPP2, MVB12B, MXI1, MYBPC2, NAB2, NPEPPS, NRXN1, NUDT9, NUMA1, OSGEPL1, PARP9, PCID2, PCNA, PCSK9, PGM1, PIAS2, PMPCB, POT1, PPIF, PRKD1, PRORP, PTK2, RAB11A, RAB11FIP5, RAB3B, RMC1, RTN4, RYR3, SACK1E, SH3BP1, SLC22A12, SLC26A7, SMYD2, SOX17, STAG1, STAT3, SYT4, SYTL2, TDG, TGFBR1, THRA, TP53RK, UGT1A7, UGT1A9, UQCRQ, VTN, WFDC1, WHRN, YEATS2, ZNF683

Column: NIHMS1554664-supplement-Sup_DataSet_5.xlsx-GO_BD-Unnamed_60
Caption: top of the list by performing an incremental enrichment analysis (Methods, see Supplementary Data 4–**5**)  Supplementary Data 5 Gene ontologies of brain disorder risk genes based on cMAGMA
Genes (107): AGRP, ARL6IP1, ATAD1, ATP5F1C, ATRIP, AUNIP, BAHD1, BANP, BICD1, BIRC5, BLK, BMPR1A, BST1, CACNA1B, CACTIN, CAMKK2, CASP9, CBFA2T2, CHUK, CNNM2, CPSF6, CUL4A, CX3CR1, CYP2A6, DCP2, DEPDC5, DERL1, DLX5, DOCK9, DRC4, DUSP12, EGF, EIF2AK1, EIF4EBP3, ERBB4, EZH2, FABP4, FOXF1, FRS2, GALNT3, GAS6, GNG7, GPNMB, GPR84, GREM1, GRM5, GSTM2, HAP1, IFNW1, IL2RA, IL6, IMPA1, IRAG2, JUP, KLF4, KNL1, KPNB1, LEP, LHCGR, LRP5, MBIP, MOB4, MOCS3, MRPL14, MTCL2, MTG2, MYO5A, NAT9, NOP53, NOX4, NTSR1, PCDH18, PGAP1, PGK2, PIK3R2, PPARGC1A, PPIG, PRKAA1, PRKCA, PRMT1, PRR9, PRRX1, PUS7L, RARA, RBM11, RHOD, RP1, RPTOR, RRAD, SATB1, SMARCA4, SMARCB1, STAU1, STK24, STUB1, SYT6, TAF5, TBX2, TEP1, TFR2, THOC7, TMEM33, TNFRSF13C, TP53, UGT1A1, ZBTB1, ZBTB20

Column: NIHMS1554664-supplement-Sup_DataSet_5.xlsx-GO_BD-Unnamed_61
Caption: top of the list by performing an incremental enrichment analysis (Methods, see Supplementary Data 4–**5**)  Supplementary Data 5 Gene ontologies of brain disorder risk genes based on cMAGMA
Genes (106): AARS2, ABRAXAS2, ADD1, ADGRB1, ADRA2A, AMPD3, ANKLE2, ANKRD13B, ANXA1, AP1G1, AVP, C1QTNF3, CACYBP, CAMK2N1, CARD8, CEBPA, CHEK2, CHRNA1, CNOT1, CPNE1, CPT1A, CRYAB, CSMD1, CTNNB1, DET1, DLG2, DLX1, DNAJB9, EIF4A3, EMG1, FGF8, FOXO1, FRAT2, GAS6, GATAD2A, GLI3, GSK3A, GTPBP3, HSCB, IDH3B, INSR, IREB2, ITGB7, KDM4C, KIF2B, KLB, LDHC, LELP1, LGALS1, LRRC8C, MAPK14, MEN1, MYO1A, NAPG, NDRG1, NDRG4, NEK6, NIBAN2, NLRP10, ORMDL3, PDE12, PEAK1, PFKL, PHKG2, PIGN, PMAIP1, PML, POT1, PREB, PTN, PTPN2, PTPRR, PTPRT, RAC1, RBM26, RIPK2, RPS19, RPS6KB1, RUNX1T1, SELENOS, SFPQ, SH2B2, SIDT2, SLX1A, SNX10, SNX18, SNX5, SORBS2, SOX15, SSRP1, ST3GAL5, STAT3, TAF1A, TDP2, TECTA, TFEC, TOPORS, TOX4, TRH, TSHZ3, UGT1A8, ULK1, VKORC1L1, WFS1, ZBTB7B, ZMAT3

Column: NIHMS1554664-supplement-Sup_DataSet_5.xlsx-GO_BD-Unnamed_62
Caption: top of the list by performing an incremental enrichment analysis (Methods, see Supplementary Data 4–**5**)  Supplementary Data 5 Gene ontologies of brain disorder risk genes based on cMAGMA
Genes (104): ADCY9, AEBP1, AKAP5, AKT1, ANK3, APOBEC3H, ATG9A, ATM, ATP5MG, ATP6V1G3, ATXN2L, B4GALNT1, BAX, BRD7, CACNA1C, CAPN10, CARD9, CAV1, CCNC, CHMP4B, CNGA1, CNKSR3, CORO1C, CRH, CYLC2, DROSHA, DUSP19, DYRK1A, EIF2S1, EIF4ENIF1, ERO1A, FBXO31, FES, FTCDNL1, GATA3, GCM1, GNRHR, GPM6A, GPS2, GRK2, GSK3B, HAMP, HAVCR2, HOXA5, HSPA8, IFNE, IGF1R, IQGAP1, IST1, JUP, KCNA1, KCNJ11, KIF9, KLC3, LDHA, LRRC8D, LSM1, MAP1LC3B, MAP2K1, MPL, MRPS31, MYO1F, MYO7A, NEURL1, NEUROG3, NR1D2, NSUN5, PCDHA9, PDGFB, PDHX, PDK1, PGAM1, PIK3CG, PIWIL1, PLEKHG5, PLK3, RHEB, ROBO2, RPA1, RPL6, SHOX2, SLC37A4, SLC40A1, SMARCA2, SNTB2, SPPL2A, SPRR2E, SPTA1, STK3, STX11, SVIP, SYT11, TFAP2E, TGFB1I1, TINF2, TMEM150B, TRAK2, TRIM28, TRIM72, TRMT5, UBA2, UGT1A10, UHRF2, VPS4B

Column: NIHMS1554664-supplement-Sup_DataSet_5.xlsx-GO_BD-Unnamed_63
Caption: top of the list by performing an incremental enrichment analysis (Methods, see Supplementary Data 4–**5**)  Supplementary Data 5 Gene ontologies of brain disorder risk genes based on cMAGMA
Genes (104): AGO3, AKAP6, ARL2BP, ARNT, ATP5MC2, ATP5PD, BAP1, BHLHE41, CADM2, CAMK2N2, CBX5, CCL24, CELF1, CEP89, CHEK1, CLIP3, CNN3, CRYAB, CST4, DDB2, DHFR, DNAJC4, DRD2, DST, DVL1, EGF, EHMT1, ELP3, EP300, EPB41, ESYT1, EXOSC4, FCRL6, GCKR, GCN1, GNAS, GNAT3, GRM6, GSDME, H3-3B, HMGB1, IGF1R, IL6, LAMB2, LAMP1, LCAT, LCE1F, LMTK3, LPL, LRP5, MAP6, MAPK15, MCOLN2, MRPL30, MYF5, MYH15, NAA40, NDFIP1, NME6, NOTCH2, NRF1, NTRK3, PCDHA8, PIM3, PPARG, PPCS, PPP2CB, PRDM7, PRKG1, PROX1, PSKH1, PTH, PTPN11, PTPN22, PXN, RAB5A, RAD1, RALB, RNF169, RNF34, SF3A2, SGCA, SGSM3, SLC22A13, SNCG, SPTBN2, SRCAP, STAC3, STX6, SUFU, SULF1, SUMO3, SYTL2, THRB, TMEM59, TMOD3, TP53, TRDMT1, TSPAN14, TXNDC8, UCHL1, UGT1A7, VEGFA, ZFPM2

Column: NIHMS1554664-supplement-Sup_DataSet_5.xlsx-GO_BD-Unnamed_64
Caption: top of the list by performing an incremental enrichment analysis (Methods, see Supplementary Data 4–**5**)  Supplementary Data 5 Gene ontologies of brain disorder risk genes based on cMAGMA
Genes (100): ABHD2, ACSM2A, ADAR, ANKRD27, APOBEC3F, ATG9B, BATF3, C1QBP, C1QTNF12, C5AR2, CALM3, CASP3, CCKBR, CCND1, CDK1, CDK5RAP3, CHUK, CNNM4, CNR2, COX5B, CREB1, CTSG, DAG1, DOCK10, EDEM3, ERCC5, FBXW7, FITM1, FLCN, FTSJ3, GABRG2, GABRG3, GAP43, GGH, GLI3, GNAQ, GPSM2, HDAC5, HSF1, HTR2A, IFNA10, IRGM, IRS2, ITGAX, JPH3, KCNJ1, LEP, MAEA, MAP2K5, MBD1, MBD2, MBP, MET, METTL16, MPG, MRPL40, MSH2, MYH14, NAA25, NECTIN3, NF2, NME2, OVGP1, PAICS, PCDHA7, PDCD10, PIK3C2G, POU4F2, PPARG, PRKCD, PTTG1IP, PXN, RAD50, RANBP2, RANGAP1, RBM4, RIN1, RPS27A, SAMD4B, SCRIB, SERPINE1, SLC8A2, SMARCD3, SOD1, SPOPL, SPRR2A, SPTBN4, SRF, STAT3, STXBP1, STXBP5L, TAX1BP1, TERF2, TESC, THUMPD3, TIPRL, TLR4, TMEM108, UGT1A4, WDR81

Column: NIHMS1554664-supplement-Sup_DataSet_5.xlsx-GO_BD-Unnamed_65
Caption: top of the list by performing an incremental enrichment analysis (Methods, see Supplementary Data 4–**5**)  Supplementary Data 5 Gene ontologies of brain disorder risk genes based on cMAGMA
Genes (102): ACP5, AHSA1, AKR1B1, ALDOB, ARID2, ARNT, ARPC5, ASH2L, BCL2, BNIP3, C5, CCL24, CD1D, CDH13, CEBPA, CLIP2, CLK2, CPD, CRHBP, CRX, DBN1, DCLK3, DGAT1, DGKQ, DHFR, DHTKD1, DIRAS3, DLG2, EDC3, ELP2, ENSA, ERBB2, ETFBKMT, EVL, EZH1, FAM110A, FLT3LG, GABRA2, GJB2, GNAT3, GPHRB, HAVCR2, HDAC5, HLF, HMBS, HOXA3, HOXD10, HSPD1, HYOU1, IFNA2, IL10, IL21, ING2, ITGB3, JAM3, JDP2, KCNA2, KCTD13, KMT5A, LCE3C, LHX2, LPCAT3, LTBP4, MDM2, MERTK, MYO15A, NFE2L1, NME4, NRGN, NUP98, OGG1, PACRG, PARP2, PCDHA5, PCNA, PGAM1, PHKG2, POU4F1, PPP1CC, PRKAR2A, PRKD1, RCC2, RTN1, SDCBP, SEC24B, SH3D19, SH3RF2, SLX1A, SNTB1, SNW1, SOCS3, SPPL3, SPRED1, ST6GALNAC5, STX17, TCF21, TFIP11, TLR9, TNN, USP7, VEGFA, ZNF831
